Source: Rummagene, which extracts columns of genes from supplementary tables. Genes are given as human symbols even where the study used another organism, and not in the table's order.

Genes (8): OPRK1, JAK2, HMGA2, ATR, DPP4, ADRA1A, ALOX5AP, JAK1
Column: 13321_2025_Article_1045.nxml-Table_1-Dataset_name

Paper: PMC12281805
